Paper: PMC8261504 (part 90 of 183)
Source: Rummagene, which extracts columns of genes from supplementary tables. Genes are given as human symbols even where the study used another organism, and not in the table's order.

Column: ADVS-8-2101458-s006.xlsx-S_Table_8_1_TCGA-Unnamed_47
Caption: Supporting Table 8.1  Click here for additional data file
Genes (2203): A2M, ABAT, ABCA2, ABCA9, ABCB6, ABCC1, ABCC11, ABCE1, ABL1, ACAA1, ACAA2, ACACA, ACADSB, ACADVL, ACAP1, ACAT1, ACKR1, ACO2, ACOT7, ACOX1, ACOX3, ACSM2A, ACSM2B, ACSS3, ACTN1, ACTN4, ACVR1B, ADA, ADAM12, ADAM15, ADAM17, ADAM23, ADAM9, ADAMDEC1, ADAMTS18, ADAMTS19, ADAP2, ADARB1, ADCY1, ADCY2, ADCY3, ADCY5, ADCY6, ADCY7, ADCY9, ADD2, ADD3, ADGRG6, ADGRL3, ADH1B, ADH1C, ADIPOR2, ADIRF, ADISSP, ADM, ADRB1, ADSL, AFP, AGFG1, AGFG2, AGO2, AGPAT2, AGTR1, AHCYL1, AHNAK, AHR, AIG1, AK4, AKAP17A, AKAP5, AKAP7, AKR1C1, AKR1C3, AKT1, AKT1S1, AKT2, AKT3, ALDH18A1, ALDH1A3, ALDH3B1, ALDH5A1, ALDH7A1, ALG14, ALG2, ALOX5, ANAPC7, ANGPT1, ANK2, ANKRD11, ANKRD40, ANLN, ANP32E, ANTXR1, ANXA1, ANXA7, ANXA8L1, AOX1, AP2A1, AP3S1, AP4S1, APEX1, APH1B, API5, APLP1, APOA4, APOB, APOBEC3B, APOBR, APOC1, APOD, AQP12A, AQP3, AQP9, AR, ARC, AREG, ARF6, ARFIP2, ARFRP1, ARHGAP11A, ARHGAP26, ARHGAP42, ARHGAP44, ARHGDIA, ARHGEF1, ARHGEF17, ARHGEF25, ARHGEF40, ARID4A, ARL3, ARL4A, ARL8B, ARMC1, ARMCX4, ARMCX6, ARNT, ARPC1B, ARPC2, ARPC3, ARPC5, ARR3, ARRDC3, ARSB, ART1, ART4, ASB12, ASB3, ASCC1, ASIC1, ASIC2, ASPA, ASTN2, ASXL1, ATAD2, ATF1, ATF2, ATF3, ATF6, ATG4D, ATG7, ATP12A, ATP1B1, ATP1B3, ATP2A2, ATP2A3, ATP5F1D, ATP5PB, ATP5PO, ATP6V0D1, ATP6V0E1, ATP6V0E2, ATP6V1E2, ATP6V1F, ATP6V1G1, ATP6V1H, ATP8B1, ATP8B2, ATR, ATRX, AURKAIP1, AURKC, AUTS2, AVP, AVPR2, AXIN2, AZU1, B3GALNT1, B4GALNT2, B4GALT5, BAALC, BAD, BAG4, BAG5, BAIAP2L2, BAK1, BAX, BAZ2A, BBOF1, BBX, BCAR1, BCAS1, BCAT2, BCHE, BCL10, BCL11A, BCL2, BCL2L1, BCLAF1, BCR, BFAR, BGN, BHLHE40, BHMT, BICD2, BIK, BIRC2, BLOC1S4, BLOC1S6, BLVRB, BMI1, BMP2, BMP4, BMS1, BNC1, BNIP3, BOC, BRAF, BRAP, BRCA1, BRCA2, BRD2, BRD8, BST2, BTF3, BTG1, BUB1, C12orf76, C1QB, C1QC, C1QTNF1, C1orf35, C3, C3orf52, C5, C5AR1, C7, C8B, C9, CA12, CA13, CAB39, CACNA1C, CACNA1D, CACNA2D3, CACNB3, CACYBP, CAD, CADM4, CALM2, CALM3, CALR, CALU, CAMK1, CAMK2B, CAMK2G, CAMK4, CAMKK1, CAMTA2, CAP1, CAP2, CAPG, CAPN1, CAPN3, CASC3, CASKIN2, CASP1, CASP2, CASP3, CASP7, CASP9, CAV1, CAV2, CAVIN3, CBFA2T3, CBLB, CBLN4, CBS, CBX4, CBX6, CCDC137, CCDC50, CCIN, CCL2, CCL3, CCL5, CCN1, CCN4, CCNB1, CCND1, CCND3, CCNE1, CCNG2, CCR1, CCR10, CCR2, CCR5, CCR7, CCS, CCT2, CCT3, CD244, CD247, CD248, CD27, CD28, CD4, CD40, CD44, CD53, CD55, CD74, CD83, CD86, CD9, CD99, CDC14A, CDC20, CDC25A, CDC37, CDC37L1, CDC42, CDC42BPB, CDC42EP2, CDC42EP3, CDC7, CDCA2, CDH11, CDH19, CDH2, CDK1, CDK2AP1, CDK2AP2, CDK4, CDK5RAP1, CDK5RAP2, CDK7, CDKN1A, CDKN2A, CDKN2C, CDKN2D, CDT1, CEACAM1, CEACAM6, CEBPD, CEBPZ, CELSR2, CENPA, CENPF, CENPT, CENPU, CEP192, CER1, CERK, CERS4, CES1, CFAP70, CFDP1, CFHR1, CFP, CGN, CGREF1, CHAC2, CHAF1A, CHD1, CHD4, CHEK2, CHI3L1, CHKA, CHKB, CHMP1A, CHMP4B, CHP2, CHRNB1, CHRNG, CHST1, CHST11, CHST15, CHST6, CIB1, CIITA, CIP2A, CIRBP, CISD3, CISH, CITED2, CLDN11, CLDN17, CLDN4, CLDN6, CLDN7, CLEC10A, CLEC3B, CLEC4M, CLIC4, CLNS1A, CLSPN, CLTC, CMKLR1, CNBP, CNIH4, CNOT3, CNPY2, CNPY3, CNR1, CNR2, CNTLN, CNTNAP3, COA1, COBL, COG2, COL10A1, COL14A1, COL15A1, COL16A1, COL19A1, COL1A1, COL1A2, COL26A1, COL2A1, COL3A1, COL4A1, COL4A2, COL4A4, COL5A1, COL5A2, COL6A2, COL6A3, COL8A1, COL9A3, COLEC12, COMMD3, COMMD7, COP1, COPE, COPG2, COQ5, CORO1A, COTL1, COX17, COX18, COX4I1, COXFA4, CP, CPA3, CPE, CPEB1, CPEB3, CPNE3, CPNE8, CPSF2, CPT1A, CPT1B, CRABP1, CREBBP, CREG1, CRIP1, CRK, CRKL, CROT, CRTC3, CRYAB, CRYGN, CSF3, CSN3, CSRNP1, CSTB, CSTF2T, CTC1, CTCF, CTDP1, CTDSP1, CTH, CTRC, CTRL, CTSA, CTSC, CTSH, CTSS, CTTN, CUX2, CX3CR1, CXADR, CXCL1, CXCL10, CXCL12, CXCL14, CXCL16, CXCL3, CXCL5, CXCL8, CXCL9, CXCR3, CYCS, CYP11A1, CYP1A1, CYP24A1, CYP2A7, CYP2C19, CYP2C8, CYP2F1, CYP2J2, CYP4F11, CYP7B1, CYSRT1, DAB2, DACT1, DAXX, DBI, DBT, DCAF7, DCHS2, DCN, DCPH1, DCTN1, DCUN1D5, DCXR, DDOST, DDR2, DDX19A, DDX19B, DDX21, DDX28, DDX39B, DDX3X, DDX49, DDX56, DDX6, DDX60, DEFA4, DEFA5, DEFB103A, DEFB103B, DEFB4A, DEGS1, DEPDC7, DEPTOR, DERA, DGAT1, DGKA, DHFR, DHRS3, DHRS9, DHX15, DHX29, DHX58, DIO2, DIPK1A, DKK1, DKK3, DLAT, DLD, DLG3, DLL1, DLX6, DMD, DNAH5, DNAJA4, DNAJB6, DNAJC18, DNAJC4, DNAJC5, DNAJC9, DNM2, DNTTIP2, DOCK1, DOCK4, DOCK8, DONSON, DPEP1, DPF3, DPH5, DPPA3, DPT, DPYD, DRAM1, DRD5, DSPP, DST, DSTN, DTNA, DTX3L, DUSP2, DUSP3, DUSP4, DUSP5, DUSP6, DUSP9, DVL1, DYNC2H1, DYRK4, DZIP1L, E2F2, EBF2, EBF3, EBP, EBPL, ECEL1, ECHDC2, ECI2, ECM1, EDIL3, EDN1, EDNRA, EEA1, EEF1D, EEF2K, EEIG1, EFEMP1, EFNA5, EFNB2, EGF, EGFR, EGLN3, EHBP1, EHF, EHMT2, EID2B, EIF1AX, EIF2AK1, EIF2S2, EIF2S3, EIF3A, EIF3C, EIF3D, EIF4B, EIF4E, EIF4G2, ELF5, ELMO1, ELOF1, ELOVL2, ELOVL6, ELOVL7, ELP1, EMC1, EMC6, EMP1, EMP3, EN1, ENDOG, ENPEP, ENPP2, ENPP5, EP300, EPAS1, EPC1, EPCIP, EPHA3, EPHA4, EPHA5, EPHX1, EPHX3, EPS15, ERBB3, EREG, ERLIN2, ERO1A, ESRRA, ETV2, ETV5, EVI2A, EXOSC2, EXOSC3, EXOSC9, EXT2, EZH2, F10, F13A1, F2, F2R, F2RL3, FABP1, FABP3, FABP4, FAM110B, FAM114A1, FAM124A, FAM13A, FAM222B, FAM3A, FAM3C, FAM53B, FAM89A, FAM8A1, FANCG, FANCI, FARP1, FARSA, FAS, FASLG, FAT2, FAT4, FBH1, FBLN1, FBXO5, FBXO9, FBXW11, FCER2, FCGR1A, FCHO2, FDX1, FDXR, FEN1, FERMT2, FEZ1, FGA, FGB, FGF10, FGF18, FGF2, FGF22, FGF5, FGF6, FGFR1, FGFR3, FGL1, FGL2, FHIT, FHL1, FHL2, FILIP1L, FJX1, FKBP3, FLNC, FLT3, FLT3LG, FMR1, FN1, FNDC3B, FNTA, FOS, FOSL1, FOSL2, FOXM1, FOXO3, FOXP1, FOXP3, FRK, FRMD6, FSHB, FSIP1, FTH1, FTSJ3, FUBP1, FUBP3, FXR2, FXYD1, FXYD5, FYN, G6PC1, GAA, GAB1, GAB2, GABARAPL1, GABPA, GABRE, GADD45A, GADD45G, GAGE1, GAK, GAL3ST1, GALNT6, GALNT7, GALNT9, GAS2, GAS2L1, GAS2L3, GAS6, GASK1B, GAST, GATA3, GATA5, GATAD2A, GBP1, GC, GCDH, GCH1, GCLC, GDI2, GFM2, GH1, GHR, GIMAP4, GINS2, GJB2, GLCE, GLDC, GLG1, GLOD4, GLP2R, GLRB, GLT8D1, GLT8D2, GLUL, GMFB, GMNN, GMPPA, GMPR, GNA11, GNA12, GNA13, GNA14, GNAI2, GNAO1, GNAQ, GNAS, GNAZ, GNB1, GNB4, GNG11, GNG2, GNG3, GNG5, GNGT1, GNLY, GNPDA1, GOLGA5, GOT1, GP9, GPD1, GPR153, GPR160, GPR3, GPR37L1, GPR87, GPT, GPX8, GRAMD2B, GRB10, GRB2, GREB1, GRHPR, GRIA2, GRIA3, GRIN1, GRK1, GRK2, GRP, GSDME, GSK3B, GSTM2, GSTM3, GSTM4, GTF2H2, GTF2H4, GTF2I, GTF2IRD1, GTF3C3, GUCY1A1, GUCY2C, GUCY2D, GUSB, GYG1, GYPC, GZMA, GZMH, GZMM, H1-10, H1-2, H2AC1, H2AC6, H2AZ1, H2BC21, H2BC5, H3-3B, H4C15, H4C8, HAND1, HAP1, HAS2, HAX1, HBB, HBEGF, HCST, HDAC1, HDAC7, HEG1, HELLS, HELZ, HERC2, HERC5, HHEX, HINT1, HIPK3, HJURP, HLA-B, HLA-DQA1, HLA-DQA2, HLA-DQB1, HLA-DRB1, HLA-G, HMBS, HMGA1, HMGB1, HMGB2, HMGCS1, HMGN3, HMMR, HMOX1, HNF1B, HNMT, HNRNPA0, HNRNPA1, HNRNPC, HNRNPK, HNRNPR, HOATZ, HOPX, HOXA11, HOXA5, HOXB3, HOXC6, HOXD11, HOXD9, HPCAL1, HPGD, HPGDS, HPS4, HS2ST1, HS6ST3, HSD17B2, HSD3B1, HSP90AA1, HSPA4, HSPA5, HSPB1, HSPB8, HSPD1, HTATIP2, HTR2B, HTR6, HYCC1, IARS1, ICA1, ID1, ID2, ID3, ID4, IDH1, IDI1, IDS, IFI30, IFIT1, IFNA21, IFNA8, IFNAR2, IFNG, IFNGR1, IFRD1, IFRD2, IFT88, IGF1R, IGF2R, IGFBP1, IGFBP2, IGFBP3, IGFBP4, IGSF3, IKBKB, IKBKE, IL10, IL10RA, IL13, IL13RA1, IL18R1, IL1A, IL1B, IL1R1, IL1R2, IL2RB, IL3, IL5RA, IL6, IL7, IL7R, IL9R, INF2, INIP, INPP1, INPP5B, INPP5D, INPP5E, INPP5J, INPP5K, INSR, INTS4, INTS5, IPO4, IQCC, IRAG2, IRAK1, IRAK3, IRAK4, IRF7, IRF9, IRS2, ISYNA1, ITGA2, ITGA2B, ITGA4, ITGA5, ITGA6, ITGA9, ITGAM, ITGAV, ITGB1, ITGB3, ITGB5, ITM2A, ITPR2, ITPR3, IVNS1ABP, JADE1, JADE2, JAG2, JAK2, JCHAIN, JUN, JUND, KAT2B, KCNA1, KCNA5, KCNG1, KCNIP4, KCNJ12, KCNJ3, KCNMA1, KCNMB3, KCNN4, KCNS1, KCTD11, KCTD12, KDM5A, KDM6A, KEAP1, KHSRP, KIAA0753, KIF13A, KIF20A, KIF26A, KIF2A, KIF2C, KIF3A, KIF7, KIFAP3, KIR2DL2, KIR3DL2, KLF1, KLF10, KLF13, KLF2, KLF4, KLF5, KLF6, KLF7, KLHDC3, KNG1, KPNA2, KPRP, KRAS, KRT13, KRT23, KRT75, KRT8, LAMA4, LAMA5, LAMP3, LAPTM5, LAT2, LCK, LCN2, LCOR, LDB1, LDHAL6B, LDHB, LDHD, LDLR, LDLRAD4, LEP, LEPR, LGALS1, LGALS16, LGALS3BP, LGALS7, LGMN, LHPP, LHX6, LIFR, LIG1, LILRA2, LIPH, LIPI, LIX1L, LLGL2, LMNB1, LMNTD2, LMO4, LNX1, LOC391322, LOX, LOXL1, LPAR1, LPAR4, LPAR6, LPCAT4, LPGAT1, LPIN1, LPL, LRP10, LRP8, LRR1, LSM1, LST1, LTB, LTB4R, LTBP1, LTBP3, LTBP4, LY6D, LY86, LYAR, LYN, LYZ, LZTFL1, LZTS1, MACF1, MAFB, MAFK, MAGEC1, MAGED2, MAGEE1, MAGI2, MAGOH, MAGT1, MAL, MAN2B1, MAOB, MAP2K1, MAP2K5, MAP3K14, MAP3K2, MAP3K5, MAP3K8, MAP3K9, MAP4K3, MAP4K4, MAP4K5, MAPK1, MAPK10, MAPK12, MAPK14, MAPK3, MAPK7, MAPK8, MAPKAPK2, MARCKS, MARCKSL1, MAT2A, MATN2, MBNL1, MBNL2, MBP, MCAM, MCCC1, MCCC2, MCFD2, MCL1, MCM10, MCM2, MCM3, MCM4, MCM5, MCM7, MED13L, MED31, MED6, MED7, MED9, MEF2C, MEGF9, MEIS1, MEIS2, MELK, MELTF, MEPE, MEST, MET, METTL2B, MFAP3L, MFAP4, MFHAS1, MGAM, MGAT2, MGST1, MIA, MICAL2, MICB, MIF, MKI67, MKNK1, MKNK2, MLLT11, MLLT3, MLYCD, MMAA, MMP10, MMP12, MMP14, MMP3, MMP9, MMRN2, MMUT, MOGAT1, MPEG1, MPHOSPH10, MPI, MPL, MPO, MPST, MPZL2, MRAP2, MREG, MRPL20, MRPL36, MRPL53, MRPS10, MRPS16, MRPS18A, MRPS30, MSH2, MSTN, MSX1, MSX2, MT-ATP8, MT-ND6, MT1A, MT1F, MT2A, MTFMT, MTHFD1, MTHFD2, MTM1, MTMR11, MTMR6, MTMR9, MTNAP1, MTOR, MTSS1, MUC1, MUC12, MUC16, MX1, MXRA8, MYBL2, MYC, MYCN, MYD88, MYG1, MYH10, MYH11, MYH2, MYH7, MYL6B, MYLK, MYNN, MYO5C, MYOD1, MYOG, NAAA, NAB1, NAIP, NAMPT, NAT9, NBN, NCAM1, NCAPH, NCBP1, NCKAP5, NCKAP5L, NCLN, NCOA3, NCOA5, NCOR1, NDN, NDRG1, NDST1, NDUFA1, NDUFA2, NDUFC2, NDUFS7, NECAP1, NECTIN1, NEDD9, NEK2, NELFE, NET1, NEUROG3, NF2, NFATC2, NFATC4, NFE2L3, NFIB, NFIC, NFKB1, NFKB2, NFKBIA, NFKBIB, NFKBIZ, NFYC, NGLY1, NHERF2, NHSL3, NIPAL3, NIT2, NKAIN1, NME1, NME2, NME5, NME7, NMI, NMNAT1, NMT1, NOG, NOP16, NOTCH1, NOX3, NPEPL1, NPTX2, NQO1, NR1H3, NR2C2AP, NR2F6, NR3C1, NR4A2, NRAS, NRP1, NSDHL, NSF, NSG2, NSUN3, NT5C, NT5C1B, NT5DC2, NTF4, NUBP1, NUCB2, NUCLEOLIN, NUDT21, NUDT4B, NUF2, NUMA1, NUP107, NUP205, NUP210, NUP214, NUP58, OAS2, OCRL, ODAD3, ODC1, OFD1, OIT3, OLA1, OLFM1, OLFM3, OLFML2A, ONECUT3, OPN3, OR11H1, OR2L2, OR2M5, OR4N4, OR6C75, ORC3, ORC5, OSMR, OTC, OXR1, OXTR, P2RX2, P2RX3, P2RX4, P2RY2, P3H3, PA2G4, PACSIN1, PADI4, PAEP, PAG1, PAGE2B, PAGR1, PAK2, PAK4, PAK5, PALLD, PALM3, PAM16, PANX1, PAPPA, PAPSS2, PARP8, PARVB, PASK, PAX3, PBK, PBX2, PC, PCDH17, PCDH9, PCDHB9, PCDHGC3, PCK1, PCMTD1, PCNA, PCSK2, PCTP, PDCD5, PDCD6, PDE1B, PDE1C, PDE2A, PDE4B, PDGFRA, PDIA3, PDIA4, PDIA5, PDK4, PDLIM5, PDPK1, PDS5A, PDXDC1, PDXP, PECAM1, PEDS1-UBE2V1, PELI1, PENK, PEPD, PER2, PFKM, PFKP, PFN1, PFN2, PGAM1, PGAP1, PGD, PGF, PGM3, PGR, PHB1, PHF1, PHF11, PHF14, PHF20, PHKA1, PHLDA3, PHLPP1, PHYH, PI15, PI16, PID1, PIDD1, PIK3C2B, PIK3CA, PIK3CD, PIK3R1, PIK3R3, PIKFYVE, PIP5K1C, PIRT, PKDCC, PKHD1, PKM, PKP2, PKP4, PLA2G4B, PLA2G4D, PLAAT1, PLAC8, PLAU, PLAUR, PLCB2, PLCD4, PLCE1, PLCG1, PLCG2, PLD2, PLD3, PLEKHA2, PLEKHM2, PLG, PLOD2, PLPP2, PLPP3, PLPP5, PLXDC1, PLXNA3, PMEPA1, PML, PMP2, PMVK, PNMA8A, PNN, PNPLA4, PNPLA8, PNRC1, PODN, POFUT4, POGLUT1, POLA1, POLB, POLD1, POLE, POLG2, POLL, POLR2A, POLR2F, POLR2J, POLR2J2, POLR2K, POLR2L, POLR3G, POM121, POSTN, POU4F2, POU5F1B, PPARA, PPBP, PPDPF, PPM1G, PPM1L, PPP1CB, PPP1CC, PPP1R15A, PPP2CA, PPP2CB, PPP2R5B, PPP2R5C, PPP4R1, PPP6R3, PQBP1, PRB2, PRDX1, PRDX5, PRDX6, PREP, PRF1, PRICKLE1, PRIM1, PRIM2, PRKAR1A, PRKAR1B, PRKCA, PRKCB, PRKCD, PRKCQ, PRKD1, PRKD3, PRKG1, PRM1, PROM1, PROX1, PRPF19, PRPH, PRR11, PRRC1, PRSS23, PRSS50, PRTG, PSAT1, PSCA, PSEN2, PSG1, PSMA2, PSMA3, PSMA6, PSMB1, PSMB10, PSMB2, PSMB6, PSMB7, PSMC1, PSMC3, PSMC4, PSMC5, PSMC6, PSMD1, PSMD12, PSMD2, PSMD3, PSMD4, PSMD5, PSMD7, PSMD8, PSMG1, PSPC1, PTBP3, PTEN, PTER, PTGER3, PTGER4, PTGS2, PTK2B, PTK7, PTMS, PTPA, PTPN1, PTPN11, PTPN7, PTPRA, PTPRC, PTX3, PVR, PWWP2A, PXDN, QKI, R3HDM1, RAB11A, RAB18, RAB27A, RAB27B, RAB32, RAB37, RAB39B, RAB3A, RAB6B, RABEPK, RABGAP1L, RABL6, RAC1, RAC2, RAD1, RAD21, RADIL, RAE1, RAF1, RAI14, RALGAPA2, RAP1B, RAP2A, RAP2B, RARS1, RASA3, RASAL1, RASGRP3, RASL12, RASSF1, RBBP8, RBL1, RBL2, RBM12B, RBM25, RBM8A, RBMX, RBP7, RBPJ, RCAN1, RCC1, RCN1, RECK, RECQL, RELA, RELL1, RENBP, RET, REV3L, RFC2, RFC4, RGCC, RGN, RGS2, RGS8, RHD, RHOA, RHOB, RHOQ, RHOU, RIDA, RILPL2, RIOX2, RIPK3, RIPPLY3, RIT1, RMC1, RNASE6, RNF181, RNF208, RNF31, ROBO1, RORC, RPH3A, RPL10A, RPL26, RPL3, RPL34, RPL35, RPL38, RPL5, RPL7A, RPL8, RPL9, RPLP0, RPP14, RPRD1B, RPRM, RPS10, RPS12, RPS16, RPS17, RPS27, RPS6, RPS6KA1, RPS6KA2, RPSA, RRAD, RRAS2, RRM1, RRM2, RRS1, RSAD2, RSBN1, RSPO1, RSRC1, RTCB, RTP4, RUFY1, RUNX1, RUNX1T1, RUNX3, RUVBL1, RXRA, S100A3, S1PR1, SAA1, SAA4, SACK1H, SACS, SALL4, SAP18, SATB1, SAXO4, SC5D, SCD, SCEL, SCNN1B, SCNN1G, SDAD1, SDC2, SDC4, SDHD, SEC13, SEC14L2, SEC24C, SEC61A2, SEC63, SEH1L, SEL1L2, SELENOS, SELENOT, SELP, SELPLG, SEMA3B, SEMA3C, SEMA5B, SEMA6A, SEMA6B, SEMG1, SERBP1, SERPINA10, SERPINA3, SERPINB1, SERPINB3, SERPINB6, SERPINB8, SERPINE1, SERPINF2, SERTAD1, SET, SFN, SFPQ, SFRP1, SFTPD, SGCB, SGCG, SGK1, SGTB, SH3BP2, SH3TC1, SHC1, SHC2, SHC3, SHFL, SHISA3, SHMT1, SHMT2, SHOX, SHOX2, SHROOM2, SHROOM3, SHTN1, SI, SIN3B, SIPA1L1, SIRAL2, SKIC2, SLA, SLAMF8, SLC12A3, SLC12A6, SLC15A3, SLC16A1, SLC1A2, SLC1A5, SLC1A7, SLC22A3, SLC25A10, SLC25A11, SLC25A12, SLC25A4, SLC25A6, SLC26A3, SLC27A3, SLC29A1, SLC2A1, SLC2A10, SLC2A2, SLC2A5, SLC35G2, SLC38A2, SLC38A6, SLC39A6, SLC39A7, SLC39A8, SLC3A2, SLC45A4, SLC4A2, SLC4A5, SLC5A3, SLC6A15, SLC6A20, SLC6A3, SLC6A8, SLC7A1, SLC7A11, SLC7A5, SLC9A4, SLCO2A1, SLCO3A1, SLCO4A1, SLCO5A1, SLITRK3, SLPI, SMAD4, SMARCC1, SMARCE1, SMC1B, SMC2, SMNDC1, SMOX, SMPD1, SMPD2, SMPDL3A, SMS, SNRNP200, SNRPA, SNRPA1, SNRPD3, SNRPG, SNRPN, SNX20, SNX7, SNX9, SOAT1, SOAT2, SOCS1, SOCS2, SOD2, SORD, SORT1, SOS1, SOS2, SOSTDC1, SOX10, SOX4, SOX7, SP1, SP100, SPAG5, SPARC, SPC24, SPHK2, SPIC, SPIN1, SPINK1, SPINT2, SPO11, SPOCK2, SPRY1, SPTAN1, SPTBN5, SQSTM1, SRC, SRD5A3, SREBF2, SRSF5, SRSF7, SRSF9, SS18, SS18L2, SSBP1, SSH2, SSR1, SSR4, SSRP1, SSX2IP, ST14, ST3GAL5, ST6GAL1, ST8SIA4, STAG2, STAR, STAT1, STAT3, STAT4, STAT5A, STC1, STC2, STEAP4, STING1, STK24, STMN1, STMN2, STRBP, STS, STX3, STXBP1, SUB1, SUCLG2, SULF1, SUSD2, SUSD3, SUV39H2, SVIL, SYK, SYN2, SYNCRIP, SYNE1, SYNPO2, SYT1, SYT13, SYT17, SYTL3, SYTL4, TAB1, TACC3, TAF1D, TAF4B, TAF5, TAF9B, TAFA2, TANK, TARBP1, TARDBP, TAS2R43, TBC1D30, TBCB, TBL1X, TCAF1, TCEA1, TCEAL1, TCF7, TCN2, TDRP, TECR, TEDC2, TEX30, TF, TFAP2C, TFPI2, TFRC, TGFA, TGFB1I1, TGFBR2, TGFBR3, TGM2, TGS1, TH, THBD, THBS1, THBS2, THEM4, THEMIS2, THOC2, THRSP, THSD1, TIA1, TIAM1, TIGAR, TIMELESS, TIMP3, TJP1, TLN1, TLR5, TLR9, TMA16, TMBIM6, TMC8, TMCC1, TMED10, TMEFF1, TMEM127, TMEM158, TMEM161A, TMEM170B, TMEM237, TMEM259, TMEM45B, TMEM59, TMEM97, TMOD3, TMSB10, TMSB15A, TNC, TNFAIP2, TNFAIP3, TNFAIP6, TNFAIP8, TNFRSF17, TNFRSF1A, TNFRSF4, TNFSF10, TNFSF13B, TNNC2, TNNI2, TNNT2, TNRC6B, TNS1, TNS2, TOP1, TOP6BL, TOR4A, TOX4, TPBG, TPD52L1, TPM1, TPM4, TPSG1, TPST2, TPT1, TPX2, TRA2B, TRAF1, TRAF6, TRAM1, TRAPPC9, TRIB2, TRIM13, TRIM21, TRIM22, TRIM28, TRIO, TRNP1, TRPC1, TRPC6, TSC2, TSC22D3, TSEN54, TSG101, TSGA10, TSPAN4, TSPAN5, TSPAN6, TSPAN7, TSPAN8, TSPYL2, TSPYL5, TSR1, TTK, TTLL4, TTLL7, TTR, TUBA1B, TUBB6, TUBG2, TUBGCP2, TUBGCP3, TXLNA, TXLNG, TXN, TYMP, UBA52, UBAP2L, UBB, UBE2C, UBE2D2, UBE2D3, UBE2E3, UBE2L6, UBE2T, UBE2V2, UBFD1, UBXN10, UBXN8, UCHL1, UCP1, UCP2, UGT1A10, UGT1A7, UGT8, UNC45A, UPK1A, UPK3A, UQCR11, UQCRB, USP1, USP14, USP16, USP25, USP4, UTS2, VAMP8, VANGL2, VARS1, VASP, VBP1, VCAM1, VCPIP1, VDAC1, VDAC3, VEGFA, VGF, VIM, VKORC1L1, VPS18, VPS35, VPS39, VPS9D1, VTI1B, VWF, WARS1, WASF3, WASL, WDR1, WDR18, WDR3, WDR43, WDR62, WDR74, WIPF1, WLS, WNK3, WNT10B, WNT5A, WNT7A, WNT7B, WNT8B, WWTR1, XDH, XRN1, YBX1, YES1, YIPF2, YIPF5, YRDC, YTHDC2, YWHAH, ZBTB34, ZBTB35, ZBTB8A, ZC3H10, ZCCHC14, ZCCHC17, ZCWPW2, ZDHHC14, ZFAND2A, ZFC3H1, ZFP28, ZFP36, ZFP36L2, ZFP64, ZFP69B, ZFYVE9, ZNF208, ZNF280D, ZNF32, ZNF394, ZNF397, ZNF43, ZNF468, ZNF473, ZNF703, ZNF711, ZNF799, ZRANB2
